Paper: PMC4478040
Gene lists read by software from the paper's tables and supplementary files (Rummagene). Names were converted to human gene symbols, whatever the organism studied; row order is not kept.

Column: pone.0129842.s002.doc-0-Gene_Symbol
Caption: be consistently differentially expressed with 344 genes up-regulated and 212 genes down-regulated in TNBC (**S2 Table**)  The full list of DEGs between TNBC and non-TNBC in the integrated-analysis.(DOC)  Click here for additional data file
Genes (337): VSIR, CLCN5, A2ML1, PLEKHF1, KCNK5, CTSZ, ARHGAP17, NPC1, ACP5, MSL3, CCNE1, SSBP3, FSCN1, TFCP2L1, UBASH3B, CXCR3, RPIA, BMF, COL4A1, DSC2, HCRTR1, MMP9, ADAM17, TIMCC, SIGLEC1, KCNS1, TUBA4A, GEMIN4, SASH3, TUBB6, DOK3, FAM168A, WBP11, FYN, RASSF2, KIAA2013, KIF1C, TTC7B, C6orf136, NID1, GATAD2A, PIK3CD, ETS1, LTB, PDSS1, PELP1, AP1B1, TSPYL5, MERTK, KIF21B, CAD, APLNR, PIK3AP1, APOL3, TET3, TNS1, PRELID3A, GIMAP8, ADAM19, ZBED4, IRX1, HYOU1, TMC8, MYO1F, DYSF, TNIP1, ICAM1, SEC14L1, MFHAS1, PPARA, RCSD1, WARS1, HMOX1, SLC41A1, ITGAL, ARHGAP9, AMPD3, MRAS, STK35, CTSA, TAF4B, SLC9A6, ELF4, PSAT1, LPIN1, ARHGAP30, PPRC1, PDHA1, PHGDH, ITGB2, TNF, MPRIP, CCR1, CIITA, IQSEC1, CBL, DENND4B, TYMS, VGLL1, SFT2D2, PLXDC2, LBR, SMG5, ANKRD27, SPIB, GAL3ST4, PTDSS1, DOCK2, PPARGC1B, FOXM1, TBXA2R, DOK2, TNFRSF21, CSF2RB, CYRIA, COL4A2, TPP1, MAP2K3, MCM5, PIK3R5, SKI, C16orf54, BCL9L, SIT1, FXYD5, HLX, DAAM2, IL6R, SLC12A6, CALR, PRKCA, CHST3, RASSF1, QSOX2, GJC1, CRELD2, CCDC86, PTCH1, IL27RA, IPO8, MKI67, RELA, ARHGAP22, MX2, SLC2A6, SLC7A5, ABCC10, MFSD6, TBC1D4, DOCK8, AFG3L2, SF3A2, E2F3, CDCA8, ZNF318, SERPINH1, ILF3, HCLS1, IL2RB, TRAF3, SERTAD2, ADCY7, TATDN2, TBC1D22A, SNX20, ABCF1, RNASEK, STRN, FAM171A1, MAPK7, HAPLN3, KCNAB2, CCDC88A, TAP2, KCNN4, LRFN1, DIAPH3, SH3BP1, TBX19, BTK, GNG2, MDC1, PLXNA1, KCNJ2, MICALL1, FBN3, CENPO, RRP1B, MCAM, GFOD1, PLCG2, CD1B, COL9A3, MICAL1, PDCD2L, CABLES2, RBM34, BRD1, CHERP, FOXC2, GALNS, IFNAR2, CNOT1, GALT, WIPF1, NCK2, BRD4, IMPA2, ADA, ELAVL1, ESPL1, LILRB2, SLC45A4, SNX8, C2, TMOD1, GLIPR2, RUBCN, APCDD1L, SURF6, MGAT1, OXSR1, IGF2R, KHSRP, FRMD4A, GABRP, KIF1A, HIVEP2, LMNB1, PCBP1, ADPRH, BAK1, TMT1B, ANKRD11, PNRC1, FBL, SLAMF8, FOXJ2, CEBPG, PRF1, NOP2, PTK7, IL12RB2, ZNF319, CREB3L2, ASXL1, IL10RB, PEX5, KLK6, RASAL3, EGFL6, IL17RA, LARGE2, ALKBH4, MTHFD1L, RNF166, PODXL, MYO10, MLKL, FXR2, DEPDC1, KLHL36, NAGPA, ADAT2, SLC7A1, NCKAP1L, YEATS2, RUNX3, KLK7, DEF8, PABPC4, GPT2, POLG, HOXA1, MOGS, BRPF1, TFEB, P2RX5, PM20D2, RASSF4, UBE2G2, ZBTB39, FANCG, RAB29, AKIRIN2, DCANP1, CLDN14, PEPD, RHBDF2, ACTR3B, SEMA4D, TECPR1, SEMA4C, LIX1L, SH2D2A, NES, MACROH2A2, GIMAP1, WAS, SCMH1, SLC35F2, TCF7L1, LYAR, NXN, TYK2, NOTCH1, COTL1, LCP1, CEBPB, MSN, NDC80, NXF1, SH2B3, FMNL3, TMEM131L, PLOD1, BEND3, RASA3, LRRC8C, BYSL, CPNE5, TNFRSF1B, MSTO1, PIMREG, KLF13, ZNF462, SLC39A2, RHOG, GPRC5B, LAMP3, ARL10, RCN1, BCL11A, FERMT3, DAPK1, FOXC1, OSBPL3

Column: pone.0129842.s002.doc-1-Gene_Symbol
Genes (208): MTIF3, COPS9, MACIR, CFAP69, PRLR, EFCAB6, COQ7, CCDC126, PRR15L, SLC1A1, SEMA3C, MICAL2, TMTC3, CXXC5, STAM2, BLVRA, TMEM116, PGGT1B, CSNK1A1, C1orf21, TBC1D9, RAB17, TPBG, LRRC17, ERI2, FOXA1, TMEM141, TSPAN13, NME5, TMBIM4, TAPT1, COMMD10, CCNG2, BRWD1, TRMT2B, FAAH2, ZNF510, ESR1, TFF1, GRP, CA12, FAM120AOS, KRIT1, MYB, XBP1, EPB41L5, CEP290, FAM110B, TPSG1, DUSP1, TMEM67, MINDY1, PHAX, AGR3, RBM47, FDXACB1, IFT81, CDS1, RAB26, OCIAD1, MCCC2, SYNJ2BP, TMEM62, UGDH, PLA2G12A, FEM1C, ARID4A, SERPINB6, TOM1L1, DNAJC12, SCCPDH, SLC35A3, TTC12, CFAP70, TOX3, CMBL, CYP4Z1, KLHDC9, INSIG2, KRR1, SCNN1A, KCTD3, COQ6, LYRM1, C9orf152, GPR160, RALGPS2, SCAMP1, NME3, RALGAPA1, MSH3, EDEM3, CROT, ZNF396, FNIP1, PDS5B, TTC8, GPD1L, ZNF587, YIPF6, CREB3L4, NAT1, ARFIP1, CDKL3, CAPN13, BCAP29, ANKRD30A, HACD3, OSCP1, MARVELD2, LNX2, FOS, DYNC2I1, ATG12, SYT17, IER3, SKP1, SDR16C5, PRR15, ARL3, GTF2H3, AASDH, EFHC1, AGR2, PLXNB1, C2orf15, RAB11A, PIGB, DNAJC22, RASEF, CEP15, SLC39A6, NUDT10, MAGED2, PFDN5, ATP8B1, BMP4, IFT70A, CCDC89, LRP2BP, MRFAP1L1, ABCD3, TMEM184A, RALGPS1, SPA17, ARFGEF3, CCDC24, DAAM1, REEP1, PACRGL, GEMIN7, HOOK1, EXOC6, INPP4B, GPATCH2, CYB5A, TIPARP, PPM1A, ELMOD2, BBS4, THSD4, UQCRQ, FBXO36, APBB2, ADGRV1, DNAI7, OR13C4, SPDEF, PIP, RABEP1, FAM174B, NEDD1, EAPP, KIF16B, MYO6, ALCAM, ATP5ME, IFT22, SYTL2, SLK, RPL35A, ZNF552, GATA3, IQCK, CRNKL1, LFNG, ZCCHC4, TFF3, TMEM45B, ANKRD50, SLC44A4, NEK11, TMEM9B, UBXN10, MLPH, AKAP9, LNX1, ACOT4, HSCB, DUSP4, GSTM3, ENPP1, MYO5C, DYNC2H1, COQ5, CPB1, NDUFA2, IFT88

Column: pone.0129842.s003.doc-0-Node_1
Caption: dysregulated genes directly or indirectly with numbers in Fig 3 and provided annotation in **S3 Table**  The annotation of edges connecting the top 10 up- and down-regulated DEGs directly or indirectly.(DOC)  Click here for additional data file
Genes (11): NRF1, IL17RA, UBC, BMF, CUL3, COPS5, DUSP1, ELAVL1, COPS9, MLPH, MAPK8

Column: pone.0129842.s003.doc-0-Node2
Genes (19): UQCRQ, COPS9, COPS5, MLPH, EPB41L5, RASEF, BMF, DUSP1, FOXA1, AKIRIN2, CMBL, MAPK8, MARVELD2, KLF13, KLHL36, CUL3, SNX8, BCL9L, UBC
